Paper: PMC12350468
Source: Rummagene, which extracts columns of genes from supplementary tables. Genes are given as human symbols even where the study used another organism, and not in the table's order.

Column: 12311_2025_Article_1894.nxml-Table_2-Disease; 12311_2025_1894_MOESM3_ESM.docx-15-Table_A5-16_Scoring_sheet_assessing_quality_of_potential_OM_endpoint_markers_for_hereditary_ataxias_Summary_sheet_Consensus_ratings_PG_and_AAT; 12311_2025_1894_MOESM4_ESM.docx-0-Disease
Genes (10): CYP27A1 SETX NPC1 CACNA1A ATXN1 FGF14 APTX FXN ATXN3 ATXN7

Column: 12311_2025_1894_MOESM4_ESM.docx-1-Disease
Genes (9): FXN CYP27A1 SETX CACNA1A APTX ATXN7 ATXN1 ATXN3 NPC1
